Gene lists read by software from the paper's tables and supplementary files (Rummagene). Names were converted to human gene symbols, whatever the organism studied; row order is not kept.

Genes (7): C3, C5, CD46, CD55, CD59, CR1, SFXN1
Column: main.nxml--Complement_protein
Caption: MCIC and MCIS and between patients with AD and controls (Figs. 1 and 2, **Table 2**)  Receiver operating characteristic (ROC) evaluation of complement protein sensitivity in distinguishing clinical subgroupsMCIS vs. controlBbC3bC1qC4bC5bTCCFactor DDAFCD46CD59CR1

Paper: PMC6477776
